Paper: PMC13809742
Gene lists read by software from the paper's tables and supplementary files (Rummagene). Names were converted to human gene symbols, whatever the organism studied; row order is not kept.

Column: JCMM-30-e71475-s002.xlsx-Table_S2-Table_S2_Primer_sequences_used_for_RT-qPCR_analysis
Genes (8): CASP1 CASP3 GAPDH GSDMD MLKL NLRP3 RIPK3 ZBP1
